Paper: PMC6853839
Source: Rummagene, which extracts columns of genes from supplementary tables. Genes are given as human symbols even where the study used another organism, and not in the table's order.

Column: 41391_2019_134_MOESM2_ESM.docx-0-Gene_Name
Caption: Supplemental Table 2
Genes (31): AR, BCAR1, CALD1, CARHSP1, CRMP1, ECT2, EIF3H, EIF4ENIF1, GRK2, HNRNPK, HSF1, JUN, MCM2, MCM3, NCOA3, NOP58, NPM1, NUP50, PAGE4, PARVA, PIK3C2A, PXN, RAD9A, RCC1, RPS3, RPS6KA4, RPS6KB1, SIRT1, SQSTM1, STMN1, TOP2A

Column: 41391_2019_134_MOESM1_ESM.docx-0-Kinase
Caption: kinases to identify potential kinase targets by virtue of their inferred activation in mCRPC [**1**]  Supplemental Table 1
Genes (53): ABL1, AKT1, AKT2, ATM, ATR, AURKA, AURKB, CAMK2A, CDK1, CDK2, CDK5, CHEK1, CHEK2, CSNK1A1, CSNK2A1, CSNK2A2, EGFR, FYN, GSK3A, GSK3B, IKBKB, INSR, JAK2, LCK, LYN, MAPK1, MAPK14, MAPK3, MAPK8, MAPK9, MAPKAPK2, MTOR, PAK1, PDPK1, PLK1, PRKAA1, PRKACA, PRKCA, PRKCB, PRKCD, PRKCE, PRKCQ, PRKCZ, PRKD1, PRKDC, PRKG1, ROCK1, RPS6KA1, RPS6KA3, RPS6KB1, SGK1, SRC, SYK
